Gene lists read by software from the paper's tables and supplementary files (Rummagene). Names were converted to human gene symbols, whatever the organism studied; row order is not kept.

Genes (6): IGF1 IRAK4 IL1B GPER1 NR3C1 TNF
Column: pone.0227038.s008.xlsx-Top_25_0_5_hr_Reperfused-Matched_in_0_5_hr_Non-Ischemic
Caption: separately, all significant genes regardless of direction of change, upregulated genes and downregulated genes. **S3 Table**  Significant probesets from the pairwise comparison of the reperfused versus non-ischemic lobes across all reperfusion times.Probe sets (11,704) were used for pairwise ANOVA. Statistically significant probe sets (q<0.05) are listed with probe id, gene symbol, and expression value for each biological replicate.(XLSX)  Click here for additional data file

Paper: PMC6938360
